Gene lists read by software from the paper's tables and supplementary files (Rummagene). Names were converted to human gene symbols, whatever the organism studied; row order is not kept.

Genes (12): CD69, CXCR3, KLRK1, KLRC2, TNFSF10, FCGR3B, CD226, NCR1, CXCR6, NCR2, FASLG, KLRC1
Column: JEX2-5-e70181-s002.pdf-0-Perforin

Paper: PMC13603075
